Gene lists read by software from the paper's tables and supplementary files (Rummagene). Names were converted to human gene symbols, whatever the organism studied; row order is not kept.

Genes (24): CIRSR, AGT, GRM8, MPPE1, CHL1, LYRM4, DDR2, UHMK1, ANXA11, ZCWPW2, METTL8, CHMP1B, OLA1, GPR155, TMEM254, SCRN3, SLC25A12, COG2, DCAF17, FARS2, PLAC9, DYNC1I2, GNAL, ZFP37
Column: pone.0218407.s006.xlsx-Sheet1-Unnamed_3
Caption: Thoroughbreds (Fig 12). The top 10 regions with highest PBS values are provided in **S1 Table**  Search for targets of selection specific to Japanese Thoroughbreds.Protein-coding genes in the top 10 regions with the highest PBS values are listed.(XLSX)  Click here for additional data file

Paper: PMC6655603
